Paper: PMC7237486
Gene lists read by software from the paper's tables and supplementary files (Rummagene). Names were converted to human gene symbols, whatever the organism studied; row order is not kept.

Column: 41467_2020_16051_MOESM4_ESM.xlsx-Sheet1-Supplementary_Data_file_1_Gene_differentially_expressed_in_HMLER_sublines
Caption: subsequently subpopulation and a CD44−CD24+ (termed as CD44L subsequently) subpopulation via flow cytometry (Fig. **1**)  Supplementary Data 1
Genes (1281): AAMDC ABCA12 ABCA3 ABCA5 ABCB7 ABHD12 ABHD14A ABI3BP ABLIM1 ACACA ACADS ACKR1 ACOT11 ACP2 ADAM12 ADAM33 ADAM8 ADAMTS1 ADAMTS12 ADAMTSL1 ADAP1 ADARB1 ADGRA2 ADGRB2 ADGRG6 ADTRP AEN AFDN AFF3 AGAP3 AGL AGMAT AGRN AHNAK AHR AHRR AIF1L AIFM2 AK4 AK5 AKAP9 ALDH1A3 ALDH3A1 ALDH3B1 ALMS1 ALOX15B ALS2CL AMER1 AMIGO2 AMPD3 ANKRD42 ANO9 ANPEP ANXA3 ANXA6 ANXA8 ANXA8L1 AP1G2 AP1M2 AP3S2 AP5S1 APBB3 APCDD1L APH1B APLP1 APOBEC3B APOL1 AQP3 ARAP2 ARC ARFGEF1 ARFGEF3 ARHGAP22 ARHGAP24 ARHGAP32 ARHGAP45 ARHGAP5 ARHGAP8 ARHGEF16 ARHGEF19 ARHGEF25 ARHGEF3 ARHGEF35 ARHGEF40 ARHGEF5 ARID2 ARL2 ARNT2 ARRDC1 ARSJ ARTN ASB1 ASPM ASPNAT ASXL2 ATG4A ATP10D ATP2A2 ATP6V0E2 ATP7A ATP7B ATP8B2 ATRX AZIN2 B3GNT3 B3GNT9 B4GALNT1 B4GALNT4 B9D2 BAIAP2L1 BAZ2B BCAM BCL6 BCL9L BDNF BEND3 BGN BICDL1 BIK BIN1 BMERB1 BNC1 BNC2 BNIP1 BPGM BRSK1 BRWD3 BST2 C14orf132 C1GALT1 C1R C1orf116 C1orf210 C1orf216 C3 C3orf18 C6orf132 C6orf141 CA2 CA9 CADM3 CADM4 CALML3 CALML5 CAMK1 CAMK2B CAMK4 CAMP CAMSAP2 CAMSAP3 CAPN5 CARMIL1 CASP1 CASP14 CASZ1 CBLC CBX6 CBX7 CCDC106 CCDC120 CCDC74B CCDC85A CCN2 CCNA1 CCND1 CCND2 CCNE2 CD180 CD2AP CD40 CD63 CD68 CD99 CD99L2 CDA CDC42BPG CDC42EP2 CDC42EP3 CDC50B CDH1 CDH11 CDH2 CDH3 CDH6 CDK15 CDK17 CDK18 CDK5R1 CDK6 CDKN2D CDS1 CDYL2 CELSR1 CELSR2 CENPV CERS4 CFL2 CHD7 CHN1 CHST10 CHST2 CHST7 CITED2 CKMT1A CKMT1B CLCA2 CLDN4 CLDN7 CLEC3B CLIC3 CLMB CMIP CMKLR1 CMTM4 CMTM8 CNIH3 CNKSR1 CNKSR3 CNOT1 CNRIP1 CNTNAP2 CNTNAP3 COBLL1 COL12A1 COL15A1 COL17A1 COL1A1 COL27A1 COL3A1 COL5A2 COL6A1 COL6A2 COL8A1 COMTD1 CORO1A CORO2B CPEB2 CPNE7 CPQ CPT1A CRB3 CREB3L1 CREG1 CRYBG2 CSF1 CSPG4 CST3 CST6 CSTA CTPS2 CTSA CTSB CTSL CTSV CUEDC1 CYBRD1 CYFIP2 CYP26B1 CYP27B1 CYP4F11 DAAM1 DAB2IP DAP DAPP1 DCDC2 DCLK2 DCN DDAH1 DDAH2 DDI2 DDR1 DDR2 DEGS1 DENND5B DEPDC1B DEPP1 DERL2 DGKH DHX58 DIAPH2 DICER1 DIP2B DKK3 DLC1 DLG3 DLG4 DLK2 DLL1 DMBT1 DMKN DNAAF19 DNAJB4 DNAJC6 DNER DNHD1 DOCK10 DOCK4 DOK1 DOK7 DOP1A DPYD DPYSL3 DSC2 DSC3 DSCAM DSE DSG2 DSG3 DSP DTX2 DTX3 DTX4 DUOX1 DUSP18 EBF2 ECE2 ECM1 EDEM2 EFNA1 EFNA3 EFNB1 EFR3B EGFR EGLN3 EID2B ELFN2 ELMO3 EML1 EMP3 ENOX1 ENOX2 ENPP1 ENPP2 ENTPD2 ENTPD6 EPB41L1 EPB41L4B EPCAM EPHA1 EPHA4 EPHB2 EPHB6 EPN3 EPOP EPPK1 EPS8 EPS8L1 ERMP1 ERVMER34-1 ESRP1 ESRP2 ETV1 EVA1B EVPL EXO5 EXOC6B EXPH5 F11R F12 F2R F3 F8A1 F8A3 FADS1 FADS2 FAM107B FAM110C FAM167A FAM169A FAM24B FAM50A FAR2 FAT1 FAT2 FBLN2 FBLN5 FBN1 FBXO2 FERMT1 FEZ1 FGD6 FGF11 FGFBP1 FGFR1 FGFR2 FGFR3 FHIP1A FHOD3 FIBCD1 FICD FITM2 FLNB FLOT1 FLRT3 FLT3LG FLVCR2 FMR1 FNDC4 FOS FOSB FOXC2 FOXD1 FPR1 FRAS1 FRAT2 FRMD4A FRMD4B FRY FRYL FSCN1 FSD1 FST FSTL1 FUCA1 FUT1 FUZ FXYD3 FZD1 FZD3 FZD5 FZD8 GALK1 GALNT18 GALNT3 GAMT GBA1 GCLC GCNT1 GEM GFOD1 GGT6 GJB3 GJB4 GJB5 GLA GLB1L GLDC GLI2 GLIPR2 GLMP GLRB GLRX GLS2 GM2A GNAI1 GNAZ GNG11 GNPTAB GNS GOLGB1 GPR153 GPR162 GPR87 GPRIN1 GPSM1 GRAMD2A GRB10 GRB7 GREM1 GRHL2 GSDMA GSE1 GSN GSTP1 GYPC H3C3 H4C13 H4C9 HABP4 HACD2 HAS2 HDDC3 HECTD4 HELZ HEPHL1 HERC2 HES1 HES2 HGF HHAT HHIP HIP1 HLA-B HLA-DPA1 HLA-DPB1 HLA-DRA HMGA1 HMGB3 HMOX1 HNRNPH2 HOMER2 HOOK1 HOPX HOXB2 HPCAL1 HPGD HR HRH1 HSD3B7 HSPG2 HTR1B HTT HUWE1 ID3 IFFO2 IFI27 IFI30 IFI35 IFI44L IFI6 IFITM1 IFITM10 IFITM2 IFNLR1 IGFBP3 IGFBP4 IGFL3 IGSF3 IGSF9 IL11RA IL18 IL1A IL1B IL1RN IL21R IL4R INAVA INHBA INKA1 INPP4B INPP5D INSC INTS6L IRF1 IRF5 IRF6 IRF9 IRX4 IRX5 ISG15 ISG20 ISYNA1 ITGA10 ITGA11 ITGA2 ITGA6 ITGA7 ITGB4 ITGB8 ITM2C ITPKA ITPR1 ITPR2 ITPR3 JADE1 JAG2 JCAD JUP KANK1 KANK2 KAZN KCNIP3 KCNJ15 KCNK1 KCNK2 KCNK5 KCNK6 KCNMA1 KCTD11 KCTD2 KDF1 KDM3A KHDRBS3 KIAA0040 KIAA1217 KIAA1671 KIF21A KIRREL3 KLC3 KLHL13 KLK10 KLK5 KLK7 KLK8 KMT2A KMT2C KMT2D KRABD3 KREMEN1 KREMEN2 KRT14 KRT15 KRT16 KRT17 KRT34 KRT5 KRT6A KRT6B KRT7 LAD1 LAMA3 LAMB2 LAMB3 LAMC2 LARP6 LDHA LENG1 LGALS1 LGALS7 LGALS7B LIFR LIMK2 LIPG LIX1L LLGL2 LMAN2 LMTK2 LMX1B LPAR1 LPAR2 LPAR3 LPIN2 LRATD2 LRBA LRIG1 LRP4 LRRC1 LRRC27 LRRC8B LSR LY6E LYN LYPD3 MACF1 MACROH2A2 MAGEH1 MALL MAN1A1 MAN2A2 MAP1A MAP1B MAP3K12 MAP3K5 MAP3K9 MAP7 MAPK11 MAPK12 MAPK13 MARCHF3 MAST4 MBNL2 MBNL3 MBP MCOLN3 MCTP2 MDFI MDN1 MDP1 MED14 MEGF10 MESP1 METRNL MEX3B MFAP2 MGAT2 MGLL MGMT MGP MIEN1 MINDY2 MINDY4 MISP MKI67 MLPH MLXIP MMD MME MMP1 MMP16 MMP19 MMP2 MMP28 MMP9 MOB3B MOXD1 MPDU1 MPP4 MPZL2 MPZL3 MREG MROH6 MRTFB MST1R MT1F MTFR1L MTM1 MTMR11 MTSS1 MTUS1 MX1 MYADM MYCBP2 MYL9 MYO1B MYO1D MYO1E MYO5B MYORG MYPN N4BP3 NACC2 NAGA NBEAL2 NCAPD3 NCEH1 NCOR2 NDRG1 NDUFA2 NECTIN1 NECTIN3 NEO1 NES NEU1 NF1 NHSL1 NIBAN1 NICOL1 NID1 NID2 NIPAL1 NKPD1 NKRF NME3 NME4 NMU NOTCH1 NPAS2 NPIPB4 NPIPB5 NPTX1 NR1H3 NR2F1 NREP NRG1 NRP1 NRP2 NRROS NRSN2 NSG1 NT5E NTF4 NTM NTN4 NTNG2 NTSR1 NUAK1 NUDT14 NUDT18 NUP62CL NXN OAS2 OASL OAT OBSCN OCIAD2 OFD1 OLFML3 OPHN1 ORAI2 OS9 OSBP2 OSR1 OVOL1 P2RY2 P3H1 P3H2 P4HA3 P4HTM PABIR2 PAK6 PALLD PAMR1 PAPPA PAQR8 PARD6A PARD6G PARP10 PARP3 PATJ PBDC1 PCDH1 PCDHGB4 PCOLCE PDCD1LG2 PDCD4 PDE4B PDE6D PDE7A PDGFA PDGFB PDGFRB PDGFRL PDK1 PDLIM1 PDPN PDXP PDZRN3 PEG10 PERP PFKFB2 PGF PGK1 PGM2 PGPEP1 PHACTR3 PHF1 PHKA1 PHLDB2 PI3 PID1 PIGT PIK3C2A PIK3CB PIK3R3 PIM1 PIP4K2A PIP4P2 PITPNM3 PKIB PKIG PKN1 PKP1 PKP2 PKP3 PLA2R1 PLAAT3 PLAAT4 PLAC8 PLAC9 PLAT PLCH2 PLCXD3 PLD6 PLEK2 PLEKHA6 PLEKHG3 PLEKHG4 PLEKHO1 PLPP3 PLPPR2 PLS3 PLXNA3 PLXNB1 PLXNB3 PMEPA1 PMP22 PNLIPRP3 PNMA2 PODXL POLR2A POLR3GL POM121 POM121C POPDC1 POU2F1 PPARG PPARGC1B PPM1M PPP1R13L PPP1R14C PPP1R3C PRAG1 PRDM8 PREP PREX1 PRICKLE3 PRKAR1B PRKCA PRKCH PRKCZ PRKDC PRKX PRODH PROM2 PROSER2 PRPF6 PRPS1 PRR14L PRR16 PRR3 PRR5 PRRG2 PRRG4 PRRT2 PRRX1 PRSS12 PRSS16 PRSS23 PRSS8 PSCA PSMB9 PSME4 PTAFR PTGER4 PTGES PTGFR PTGFRN PTGS1 PTK7 PTN PTPN13 PTPN3 PTPN6 PTPRF PTPRS PTX3 PYGB QPRT QRFPR RAB11FIP4 RAB15 RAB17 RAB24 RAB25 RAB38 RAB3D RAB43 RAB6B RAET1G RAI1 RAMP1 RANBP2 RAPGEF3 RAPGEFL1 RARG RASA3 RBM22 RBM41 RC3H1 RCAN2 RDH5 REEP2 REPIN1 RFTN1 RFX7 RGCC RGL1 RGMB RGS14 RGS4 RGS5 RHBDF2 RHOBTB3 RHOD RIMS1 RIMS2 RIMS3 RINL RIPK4 RNF121 RNF144B RNF182 RNF213 RNF217 RNF39 RNF43 RNFT2 ROBO1 ROBO4 ROR1 RPL36A-HNRNPH2 RPS6KA2 RREB1 RTKN RTL1 RTN4R S100A14 S100A2 S100A9 SAA1 SACK1A SACK1B SACK1F SACK1H SAMHD1 SARM1 SATB2 SCCPDH SCG2 SCN1B SCN4B SCN8A SCNN1A SDC1 SDC2 SDCBP2 SDHAF3 SDK1 SEC16A SEL1L3 SEMA4A SEMA5A SEMA7A SERINC2 SERPINA1 SERPINB1 SERPINB2 SERPINB5 SERPINE2 SERPINF1 SERPINF2 SETBP1 SFN SGPP2 SH2D3A SH2D5 SH3BGRL2 SH3BP1 SH3PXD2A SH3RF3 SH3YL1 SHFL SHISA4 SHROOM2 SHROOM3 SHTN1 SIX1 SIX2 SLC10A3 SLC12A8 SLC17A5 SLC1A3 SLC1A6 SLC22A4 SLC25A13 SLC25A5 SLC26A11 SLC29A1 SLC2A9 SLC31A2 SLC35E4 SLC37A2 SLC38A6 SLC43A1 SLC46A3 SLC48A1 SLC6A11 SLC6A8 SLC7A5 SLC7A8 SLC9D1 SLFN11 SLITRK4 SLITRK6 SLMAP SLPI SMIM29 SMPD1 SMPDL3B SNCG SNED1 SNTB1 SNURF SNX10 SNX21 SOCS3 SORBS2 SORD SORL1 SOX15 SPARC SPEN SPINT1 SPINT2 SPOCD1 SPRR1B SPRY1 SPRY2 SPSB1 SPTB SPTBN2 SPTLC2 SQSTM1 SRC SRGN SRPX SRRM2 ST14 ST6GALNAC2 ST8SIA1 STAG2 STAMBPL1 STARD13 STAT2 STC1 STK17A STK26 STON2 STRADA STRADB STRBP STRIP2 STX2 STXBP2 SULF2 SULT1A1 SV2A SVIP SYDE1 SYK SYNE2 SYNGR1 SYNPO SYT11 SYT8 SYTL1 TAB3 TACC1 TACSTD2 TAF1 TAGLN3 TANC1 TANC2 TAPBPL TASOR2 TBC1D4 TBC1D8B TBL1X TBX18 TBX2 TBX3 TC2N TCAF1 TCEA2 TCEAL7 TCN2 TDRP TENM2 TENM3 TENT5A TERT TFCP2L1 TFPI TFPI2 TFPT TFRC TGFA TGFBI TGFBR3 TGM1 THBS1 THBS3 THOC2 THTPA THY1 TIMM8A TIMP2 TINAGL1 TK2 TLE2 TLN2 TM4SF1 TMC4 TMC6 TMEFF2 TMEM102 TMEM109 TMEM117 TMEM125 TMEM132A TMEM132D TMEM154 TMEM158 TMEM184A TMEM187 TMEM230 TMEM255B TMEM40 TMEM64 TMEM79 TMPRSS4 TMSB4X TMT1B TNFRSF19 TNK1 TNNI2 TNNT1 TNRC6B TNS2 TNS3 TNS4 TOE1 TP53I11 TP63 TP73 TPD52 TPD52L1 TRAM2 TREM2 TRIM29 TRIOBP TRPM3 TRPV2 TRPV3 TRRAP TSPAN1 TSPAN13 TSPAN5 TSPAN9 TSTD1 TTC12 TTC22 TTC28 TTC7B TTF2 TUBA1A TUBA4A TULP3 TWIST1 TXNDC15 TXNIP TXNL4B UAP1L1 UBE2L6 ULK1 USF3 USP18 USP24 USP28 USP43 USP9X UTP20 VAMP8 VANGL2 VDR VILL VIM VKORC1 VMP1 VPS13A VPS13D VWA1 WASF3 WASHC5 WNK1 WNT10A WNT5A WNT5B WNT7A WNT7B WWC1 WWP1 XDH ZBED2 ZBTB33 ZBTB47 ZC3H10 ZCCHC24 ZCRB1 ZDHHC14 ZEB1 ZEB2 ZFAND2B ZFYVE28 ZHX1 ZMAT5 ZMYND10 ZNF185 ZNF292 ZNF333 ZNF346 ZNF365 ZNF385A ZNF428 ZNF462 ZNF512 ZNF512B ZNF618 ZNF75D ZNF770 ZNRF2
